Paper: PMC8358927
Source: Rummagene, which extracts columns of genes from supplementary tables. Genes are given as human symbols even where the study used another organism, and not in the table's order.

Column: table1.xlsx-Sheet1-Table_S1_List_of_582_DEGs_between_laboring_and_non-laboring_myometrium
Caption: Click here for additional data file
Genes (449): ABHD17C, ACAN, ACBD7, ACHE, ACKR1, ACSM3, ADAMTS14, ADAMTS4, ADAMTS9, ADH1B, ADM5, ADPRHL1, ADRB1, AFF1, AGTR1, AGTR2, AJAP1, ALDH1A3, ALG10B, AMPD3, ANGPTL4, ANKRD1, ANKRD22, ANKRD6, ANPEP, AOC2, AP3B2, ARC, ARF1, ASGR2, ATCAY, ATP2C2, AURKB, BATF, BCAS1, BCL11A, BCL2A1, BDKRB1, BDKRB2, BEGAIN, BHLHE22, BHLHE41, BIRC3, BMP2, BMP8B, BRD10, BRINP1, BTBD19, C11orf96, C16orf89, C1orf115, CA1, CA13, CABCOCO1, CBLC, CBLN1, CCDC71L, CCL11, CCL18, CCL19, CCL2, CCL20, CCL23, CCL7, CCR2, CCR6, CD244, CD300E, CD44, CD83, CDCP1, CDH3, CDK1, CDKN1A, CFB, CHI3L1, CHRDL2, CHRNA3, CHST11, CLCF1, CLCNKA, CLDN1, CLDN11, CLDN4, CLEC4E, CLEC5A, CLEC7A, CLIC6, CMTM4, COL13A1, COL26A1, COL4A3, COL4A4, COL7A1, COXFA4L3, CPE, CSF2, CSF3, CSMD2, CSTA, CTF1, CTSW, CX3CR1, CXCL1, CXCL13, CXCL2, CXCL3, CXCL5, CXCL6, CXCL8, CXCL9, CYP1B1, CYP24A1, CYP27B1, CYP4B1, CYP7B1, DDX11, DIO3, DMBT1, DPF1, DRAXIN, DSCAM, DUSP5, EBF3, EDN2, EGR3, EMID1, EMILIN3, EMP1, ENAH, ENC1, EPOP, EREG, ERFE, ERRFI1, ESCO2, ESPL1, ESR1, EXO1, F11R, FAM124A, FAM167A, FAM217B, FAM43B, FBP1, FCAR, FCN1, FGFBP2, FKRP, FOSL1, FOXO3B, FPR1, FREM1, GALNT14, GDF5, GDNF, GFPT2, GFRA2, GK, GNLY, GP1BA, GPC5, GPD1L, GPIHBP1, GPR174, GPR3, GPRASP1, GREM1, GTSE1, GZMB, GZMH, HAS1, HBB, HBD, HBEGF, HESX1, HIF1A, HJURP, HLA-DQB1, HLA-DRB1, HLA-DRB5, HMGA1, HMGA2, HMOX1, HOXC6, HP, HPGDS, HYPK, ICAM1, ICAM4, ICAM5, IER3, IFIT1, IGSF10, IL11, IL13RA2, IL18BP, IL1RN, IL20, IL23A, IL24, IL4R, IL6, INHBA, IRAK2, ITGAD, ITM2A, KCNG1, KCNQ3, KIF11, KIF14, KIF5C, KLRC4, KLRD1, KNL1, KRT222, KRT34, KYNU, LAMB4, LAMC3, LGALS2, LIF, LILRA5, LIMS1, LMCD1, LPAR6, LRG1, LXN, LYPD1, LYZ, MAMDC2, MAP1LC3C, MCEMP1, MEOX2, METTL21C, MFSD2A, MGP, MMP1, MMP10, MMP3, MMP9, MNMIP1, MOCOS, MREG, MRPL53, MS4A14, MS4A6E, MSC, MSI1, MT1A, MT1E, MT1F, MT1G, MT1H, MT1M, MT1X, MT2A, MUC6, MXD1, MYBL2, MYOC, MYORG, MYRF, MYZAP, NAALAD2, NAMPT, NETO2, NFKB2, NFKBIE, NFKBIZ, NKG7, NNMT, NOTCH2NLB, NPPB, NPR3, NPTX1, NPY1R, NR4A3, NRXN3, NTNG1, NTRK3, NUDT16, OMD, OR2I1, OVCA2, P2RX1, P2RY14, PBK, PCDH17, PCDHA6, PCDHGA5, PCDHGA7, PCDHGA9, PCOLCE2, PDE4B, PDGFRL, PDPN, PDZRN4, PFKFB3, PHLDA1, PHLDA2, PIM3, PKD1L2, PLA2G2D, PLAUR, PLCH2, PLIN1, PLPP4, PNMA8A, PNP, POGLUT2, POU5F1, PPM1H, PPP1R14C, PPP2R2C, PRF1, PRR7, PRRX2, PRXL2A, PTGER3, PTGFR, PTPRH, PTX3, RAD54L, RALGPS2, RARRES1, RASGRF2, RELB, RELT, REPS2, RETN, RIPOR3, RNASE2, RND1, RPL22L1, RRM2, RSAD2, RUNX1, S100A8, S100A9, SAA4, SACK1D, SBNO2, SBSPON, SCG5, SCN4B, SDS, SELE, SEMA4A, SEMA4B, SERPINA1, SERPINB2, SETD6, SFRP1, SFRP2, SGIP1, SH2B2, SH2D1B, SH2D5, SH3RF2, SHCBP1, SHH, SIGLEC8, SKA3, SLC11A1, SLC16A10, SLC16A3, SLC16A6, SLC16A9, SLC22A4, SLC35A3, SLC39A14, SLC43A2, SLC6A14, SLC7A2, SLC7A4, SLC7A5, SLFNL1, SNURF, SNX10, SOCS3, SPAG5, SPINK6, SPOCD1, SPP1, SPRED3, SRGN, STC1, STC2, STEAP1, STIMATE-MUSTN1, STON2, SUN2, SYN1, SYT3, SYT7, SYT9, SYTL2, TBX18, TBX3, TCF7L2, TDO2, TFPI2, TGFB3, THBS2, TIFA, TMEFF1, TMEM217, TMIGD3, TMPRSS13, TNFAIP6, TNFRSF10D, TNFSF13B, TNFSF14, TNFSF18, TNFSF4, TNNT3, TOP2A, TP63, TRIB1, TRIM59, TTC39A, TUBB2B, TUBB3, TUBB6, TVP23A, UBD, UBE2C, UCK2, UCN2, ULBP2, UNC13A, UPP1, VEGFA, VIL1, VIT, VMO1, VNN1, VWA1, WNT16, WNT2, XCL1, XDH, XIRP1, XK, ZC3H11A, ZC3H12A, ZNF385D, ZNF548

Column: table1.xlsx-Sheet1-Unnamed_1
Caption: Click here for additional data file
Genes (452): ABHD17C, ACAN, ACBD7, ACHE, ACKR1, ACSM3, ADAMTS14, ADAMTS4, ADAMTS9, ADH1B, ADM5, ADPRHL1, ADRB1, AFF1, AGTR1, AGTR2, AJAP1, ALDH1A3, ALG10B, AMPD3, ANGPTL4, ANKRD1, ANKRD22, ANKRD6, ANPEP, AOC2, AP3B2, ARC, ARF1, ASGR2, ATCAY, ATP2C2, AURKB, BATF, BCAS1, BCL11A, BCL2A1, BDKRB1, BDKRB2, BEGAIN, BHLHE22, BHLHE41, BIRC3, BMP2, BMP8B, BOLA2-SMG1P6, BRD10, BRINP1, BTBD19, C11orf96, C16orf89, C1orf115, CA1, CA13, CABCOCO1, CBLC, CBLN1, CCDC71L, CCL11, CCL18, CCL19, CCL2, CCL20, CCL23, CCL7, CCR2, CCR6, CD244, CD300E, CD44, CD83, CDCP1, CDH3, CDK1, CDKN1A, CFB, CHI3L1, CHRDL2, CHRNA3, CHST11, CLCF1, CLCNKA, CLDN1, CLDN11, CLDN4, CLEC4E, CLEC5A, CLEC7A, CLIC6, CMTM4, COL13A1, COL26A1, COL4A3, COL4A4, COL7A1, COXFA4L3, CPE, CSF2, CSF3, CSMD2, CSTA, CTF1, CTSW, CX3CR1, CXCL1, CXCL13, CXCL2, CXCL3, CXCL5, CXCL6, CXCL8, CXCL9, CYP1B1, CYP24A1, CYP27B1, CYP4B1, CYP7B1, DDX11, DIO3, DMBT1, DPF1, DRAXIN, DSCAM, DUSP5, EBF3, EDN2, EGR3, EMID1, EMILIN3, EMP1, ENAH, ENC1, EPOP, EREG, ERFE, ERRFI1, ESCO2, ESPL1, ESR1, EXO1, F11R, FAM124A, FAM167A, FAM217B, FAM43B, FBP1, FCAR, FCN1, FGFBP2, FKRP, FOSL1, FOXO3B, FPR1, FREM1, GALNT14, GDF5, GDNF, GFPT2, GFRA2, GK, GNLY, GP1BA, GPC5, GPD1L, GPIHBP1, GPR174, GPR3, GPRASP1, GREM1, GTSE1, GZMB, GZMH, HAS1, HBB, HBD, HBEGF, HESX1, HIF1A, HJURP, HLA-DQB1, HLA-DRB1, HLA-DRB5, HMGA1, HMGA2, HMOX1, HOXC6, HP, HPGDS, HYPK, ICAM1, ICAM4, ICAM5, IER3, IFIT1, IGSF10, IL11, IL13RA2, IL18BP, IL1RN, IL20, IL23A, IL24, IL4R, IL6, INHBA, IRAK2, ITGAD, ITM2A, KCNG1, KCNQ3, KIF11, KIF14, KIF5C, KLRC4, KLRD1, KNL1, KRT222, KRT34, KYNU, LAMB4, LAMC3, LGALS2, LIF, LILRA5, LIMS1, LMCD1, LPAR6, LRG1, LXN, LYPD1, LYZ, MAMDC2, MAP1LC3C, MCEMP1, MEOX2, METTL21C, MFSD2A, MGP, MMP1, MMP10, MMP3, MMP9, MNMIP1, MOCOS, MREG, MRPL53, MS4A14, MS4A6E, MSC, MSI1, MT1A, MT1E, MT1F, MT1G, MT1H, MT1M, MT1X, MT2A, MUC6, MXD1, MYBL2, MYO18A, MYOC, MYORG, MYRF, MYZAP, NAALAD2, NAMPT, NETO2, NFKB2, NFKBIE, NFKBIZ, NKG7, NNMT, NPPB, NPR3, NPTX1, NPY1R, NR4A3, NRXN3, NTNG1, NTRK3, NUDT16, OMD, OR2I1, OVCA2, P2RX1, P2RY14, PALM2AKAP2, PBK, PCDH17, PCDHA6, PCDHGA5, PCDHGA7, PCDHGA9, PCOLCE2, PDE4B, PDGFRL, PDPN, PDZRN4, PFKFB3, PHLDA1, PHLDA2, PIM3, PKD1L2, PLA2G2D, PLAUR, PLCH2, PLIN1, PLPP4, PNMA8A, PNP, POGLUT2, POU5F1, PPM1H, PPP1R14C, PPP2R2C, PRF1, PRR7, PRRX2, PRXL2A, PTGER3, PTGFR, PTPRH, PTX3, RAD54L, RALGPS2, RARRES1, RASGRF2, RELB, RELT, REPS2, RETN, RIPOR3, RNASE2, RND1, RPL22L1, RRM2, RSAD2, RUNX1, S100A8, S100A9, SAA4, SACK1D, SBNO2, SBSPON, SCG5, SCN4B, SDS, SELE, SEMA4A, SEMA4B, SERPINA1, SERPINB2, SETD6, SFRP1, SFRP2, SGIP1, SH2B2, SH2D1B, SH2D5, SH3RF2, SHCBP1, SHH, SIGLEC8, SKA3, SLC11A1, SLC16A10, SLC16A3, SLC16A6, SLC16A9, SLC22A4, SLC35A3, SLC39A14, SLC43A2, SLC6A14, SLC7A2, SLC7A4, SLC7A5, SLFNL1, SNURF, SNX10, SOCS3, SOD2, SPAG5, SPINK6, SPOCD1, SPP1, SPRED3, SRGN, STC1, STC2, STEAP1, STIMATE-MUSTN1, STON2, SUN2, SYN1, SYT3, SYT7, SYT9, SYTL2, TBX18, TBX3, TCF7L2, TDO2, TFPI2, TGFB3, THBS2, TIFA, TMEFF1, TMEM217, TMIGD3, TMPRSS13, TNFAIP6, TNFRSF10D, TNFSF13B, TNFSF14, TNFSF18, TNFSF4, TNNT3, TOP2A, TP63, TRIB1, TRIM59, TTC39A, TUBB2B, TUBB3, TUBB6, TVP23A, UBD, UBE2C, UCK2, UCN2, ULBP2, UNC13A, UPP1, VEGFA, VIL1, VIT, VMO1, VNN1, VWA1, WNT16, WNT2, XCL1, XDH, XIRP1, XK, ZC3H11A, ZC3H12A, ZNF385D, ZNF548
